Source: Rummagene, which extracts columns of genes from supplementary tables. Genes are given as human symbols even where the study used another organism, and not in the table's order.

Genes (38): ADGRG3, ALOX5AP, APOD, AQP9, BCL2A1, C5AR1, CCDC80, COL1A1, COL1A2, COL3A1, COL6A3, CSF3R, DCN, FBLN1, FCGR3B, FPR1, FSTL1, IL1B, IL1RN, ISLR, ITGAX, LUM, MFAP4, MMP2, MXRA5, PDGFRA, PLEK, POSTN, S100A8, S100A9, SERPINA1, SFRP4, SLC11A1, SPI1, SULF1, THY1, TREM1, TYROBP
Column: 41586_2022_5272_MOESM13_ESM.xlsx-ExData_Figure_2a-Unnamed_5

Genes (40): ABCA8, ADAM12, ADAMTSL3, ADH1B, ANAPC11, C7, CADM3, CD34, CFD, CHI3L1, CHRDL1, CLEC3B, COL10A1, COL11A1, COL7A1, CST1, DIO2, GPC3, GPX3, INHBA, ITM2A, LRRC15, MAGED4B, MDK, MMP1, MMP11, MMP3, MOXD1, NAT14, PCOLCE2, PDK4, PI16, RGS5, S100A2, SCARA5, SDC1, STEAP4, STRA6, TNXB, ZBTB16
Column: 41586_2022_5272_MOESM8_ESM.xlsx-Fig_1m-Unnamed_1

Paper: PMC9630141
